Paper: PMC11207521
Gene lists read by software from the paper's tables and supplementary files (Rummagene). Names were converted to human gene symbols, whatever the organism studied; row order is not kept.

Column: plants-13-01704.nxml-Table_2-Gene
Genes (7): CCL2 CCL5 CCL17 IL4 CXCL10 IL6 GAPDH
